Source: Rummagene, which extracts columns of genes from supplementary tables. Genes are given as human symbols even where the study used another organism, and not in the table's order.

Genes (10): C12orf57, C2, C3, C4A, C5, C6, C7, C9, PLAC8, SUPT20H
Column: 41598_2024_53943_MOESM1_ESM.xlsx-Social_LRN_LR_RT_DD_EE-Unnamed_59; 41598_2024_53943_MOESM1_ESM.xlsx-Social_LRN_LR_RT_DD_EE-Unnamed_101; 41598_2024_53943_MOESM1_ESM.xlsx-Social_LRN_LR_RT_DD_EE-Unnamed_258

Paper: PMC10879139
